Paper: PMC5874846
Gene lists read by software from the paper's tables and supplementary files (Rummagene). Names were converted to human gene symbols, whatever the organism studied; row order is not kept.

Column: pharmaceutics-10-00033.nxml--Formulation_Code
Caption: and PDI were the outputs as dependent variables. The design layout is depicted in **Table 1**  Particle size, PDI, zeta potential, Drug loading and entrapment efficiency of PCL formulations (All values expressed are mean ± SD where n = 3)F1F2F3F4F5F6F7F8NAR-CH-PCL-NPNAR-HA@CH-PCL-NP
Genes (6): ATP5PF, F5, F7, F8, F2, F3
